Paper: PMC7176906
Gene lists read by software from the paper's tables and supplementary files (Rummagene). Names were converted to human gene symbols, whatever the organism studied; row order is not kept.

Column: fendo-11-00219.nxml--Gene
Caption: 6 candidates. The current stage of inhibitors targeting this gene candidates is listed in **Table 2**  Currently available inhibitors targeting the most frequently overexpressed genes reported in the present studyIGF2TOP2ACDK1CDK4PLK4PLK1
Genes (6): CDK1, CDK4, IGF2, PLK1, PLK4, TOP2A
